Paper: PMC9763535
Gene lists read by software from the paper's tables and supplementary files (Rummagene). Names were converted to human gene symbols, whatever the organism studied; row order is not kept.

Column: CTM2-12-e1133-s006.docx-1-Gene
Caption: status based on the CpG island distribution at the promoter region of DAB2IP (Figure **S6A**)  Supporting Information  Click here for additional data file
Genes (10): CCND1, CD44, GAPDH, KLF4, MMP7, NANOG, POU5F1, PPARD, PROM1, SOX2
